Paper: PMC12056083
Source: Rummagene, which extracts columns of genes from supplementary tables. Genes are given as human symbols even where the study used another organism, and not in the table's order.

Column: 41598_2025_538_MOESM1_ESM.pdf-2-SP
Genes (9): STAT6, SUFU, TGFBR1, TGFBR2, TIMP1, TLR4, TNF, TRPV4, VEGFA

Column: 41598_2025_538_MOESM1_ESM.pdf-3-18S
Genes (9): ACAN, ADAMTS5, COL1A2, COL2A1, COL6A1, IL6, MMP3, SOX9, TRPV4

Column: 41598_2025_538_MOESM1_ESM.pdf-4-Gene
Genes (27): CCL19, CSF1R, CSF2, CSF3R, CXCL12, CXCL13, FGF2, IFNA2, IFNG, IL10, IL11, IL13, IL15, IL16, IL17F, IL18, IL1A, IL1B, IL20, IL2RA, IL4, IL6, IL7, KITLG, LIF, PROK1, TNF

Column: 41598_2025_538_MOESM1_ESM.pdf-4-Unnamed_0
Genes (22): CCL19, CXCL12, CXCL13, IFNA2, IFNG, IL10, IL11, IL13, IL15, IL16, IL17F, IL18, IL1A, IL20, IL2RA, IL4, IL6, IL7, KITLG, LIF, PROK1, TNF

Column: 41598_2025_538_MOESM1_ESM.pdf-5-IL22
Genes (21): CCL17, CCL2, CCL20, CCL22, CCL27, CCL7, CNTF, CXCL1, CXCL10, CXCL16, FST, IL17A, IL9, MIF, MMP1, MMP13, NGF, NRG1, RETN, S100A8, TNFRSF9

Column: 41598_2025_538_MOESM1_ESM.pdf-5-PANEILL2_24
Genes (19): CCL17, CCL2, CCL20, CCL22, CCL27, CCL7, CNTF, CXCL16, FST, IL17A, IL9, MIF, MMP1, MMP13, NGF, NRG1, RETN, S100A8, TNFRSF9

Column: 41598_2025_538_MOESM1_ESM.pdf-6-CCL3
Genes (18): CCL11, CCL4, CCL5, CXCL11, CXCL8, CXCL9, DEFB1, ICAM1, IL5, MMP2, MMP7, MMP9, SERPINE1, TGFB1, TIMP1, TNFSF11, VCAM1, VEGFA

Column: 41598_2025_538_MOESM1_ESM.pdf-6-CCL3_1
Genes (16): CCL4, CCL5, CXCL11, CXCL8, CXCL9, DEFB1, ICAM1, IL5, MMP2, MMP7, MMP9, SERPINE1, TIMP1, TNFSF12, VCAM1, VEGFA
